Paper: PMC5766157
Gene lists read by software from the paper's tables and supplementary files (Rummagene). Names were converted to human gene symbols, whatever the organism studied; row order is not kept.

Column: gkx695.nxml--Protein_ID
Caption: maintenance methylation, we generated ES cells expressing an epitope-tagged version of the maintenance methyltransferase DNMT**1**  Selected list of peptides identified in anti-­FLAG immunoprecipitated eluate from Dnmt1Tag/+ ES cellsDNMT1UHRF1PCNADGCR8DROSHA
Genes (5): DGCR8, PCNA, DROSHA, UHRF1, DNMT1
